Paper: PMC10602567 (part 4 of 5)
Gene lists read by software from the paper's tables and supplementary files (Rummagene). Names were converted to human gene symbols, whatever the organism studied; row order is not kept.

Column: ADVS-10-2301868-s002.xlsx-ALI-EnAo-relative_to_Fig_5i
Caption: Supplemental Table 6  Click here for additional data file
Genes (1293): RPL13, KMT2C, ASPH, SRGN, KIF2C, KIF23, IDH2, PSMA3, THBS2, ATP5ME, COX6C, HNRNPF, CCNB1, MIS18BP1, DUSP23, LRPPRC, ALCAM, RPL41, NEDD8, RASSF8, MAP4, SLAIN2, UGT2B7, FKBP10, RPS2, MMP7, PTTG1, SELENOM, AP1M2, SPA17, RPL27A, AKR1B10, CSE1L, MCM7, SMC3, CENPW, GPX3, PSMA7, PDGFRA, MYL6, ARL5B, GTF2I, IGFBP6, CENPA, ESCO2, HES6, NABP1, ARPC5, SLC26A2, EIF4EBP1, ECT2, AGPAT2, CDKN3, SPOCK1, HDGF, BDP1, MDK, IGF2BP2, ASPM, GPATCH2L, SERPINA11, LGALS1, HLA-DRB1, RPS28, ATP5IF1, ARID1B, IMPA2, HSPE1, NUPR1, KRT81, CEBPB, AHI1, ACAT2, LDLR, EBAG9, NASP, PRDX5, TAX1BP1, EFHD2, FAM133B, SNRPD1, A1BG, DYNLL1, NEK2, SET, TFF3, FNDC3B, USP53, ALDH2, PRDX3, DLGAP5, S100A10, NCOA7, IL1B, UBA52, MRPL41, SAA1, NNMT, GCHFR, SNX9, FUS, SNRNP25, SOD2, BUB3, GOLGA4, RBM3, PIGR, GOLGB1, CALU, PRELID1, SLC3A2, ISLR, NME3, TACSTD2, COL18A1, ARAP2, RPS18, ANKRD28, MET, PLOD1, OCIAD2, DUSP10, GNG11, PSME2, SGO1, LSM4, FTL, ITM2B, MMP14, PLK1, LRRFIP1, GGCT, ADGRF1, NUSAP1, SMC1A, CCT8, SHMT1, H1-2, TUBA1B, RRBP1, MGST2, PTGES3, PSMB2, ANAPC4, ATP5PO, HNRNPH1, ATAD2, RPL29, TMEM106C, CD9, SNX5, SERPINE2, HOMER2, CHORDC1, LAMB2, CTSZ, STXBP6, TIMP2, VDAC2, HSPH1, DCTPP1, CXCL2, RPS24, TCEAL9, CHCHD2, UQCRH, CCN1, ATP5F1A, NHERF1, EFNA1, TNIP3, PALLD, KRT7, MYL9, ANKRD12, C19orf33, HLA-B, NID1, BANF1, HNRNPAB, FKBP3, PTTG1IP, IGFBP5, ZC3HAV1, ERH, ATP5F1C, SNRPB, RPA3, MRC2, HERC4, CDK1, SPSB1, ITGA1, TESC, C12orf57, APOE, PRDM1, MAP4K4, TUBA1C, SPARC, TMEM181, EIF3F, CEACAM6, RUVBL2, MT-CO1, MYL12A, SPINK5, PHGDH, RPS15, TXN, S100A9, RPL10A, ADRA2C, PIN1, ABI2, CPM, PFKFB3, SLC5A3, VPS29, SLC25A39, LDHA, TRIP13, CAPN9, DENND3, FKBP11, KDELR1, CCT3, MTLN, MRPL18, TWF1, S100A6, ATP5MF, FTH1, SYAP1, CD2AP, COL1A1, CCDC167, RGS10, TPM2, EIF3K, ITIH5, GPX4, RPL36AL, MRPL51, BST2, HSD11B1, PRR11, UBE2T, PRDX6, CST1, CTSL, CDKN1A, TSC22D1, RPL6, NRDC, SNRPA, LBR, VAMP8, DRAP1, PROM1, HLA-C, TMEM160, CSF3, ANP32A, CARD16, TMPO, HNRNPM, RPL7A, METTL9, CD248, H3-3A, SYNE2, BTG1, VRK1, DSEL, PSMC3, CXCL8, HDLBP, NFKBIA, HACD3, CLDN3, PSAP, SERPINA5, FAU, MLF2, ACTR2, AURKA, MALL, DEK, ZC3H14, SH3BGRL, PCNA, CLSPN, SEC31A, TMSB4X, ITGB3BP, APP, TBCB, MICOS13, PFKFB4, CDC42, PSMA4, NAMPT, THBS1, ATOX1, BNIP3L, PAXX, DST, ACTR3, TPD52L1, CCT5, INHBB, GANAB, HLA-DRA, ANLN, TMEM165, PKM, G0S2, NDUFC2, RNF181, H2AX, TGM2, EMP2, ADAM10, SLC25A24, CENPM, VDAC1, SUPT16H, RPL38, CNKSR3, RACGAP1, SCPEP1, RPL32, CHD2, HS6ST1, ETHE1, RNASET2, CDK2AP2, LMNB1, SNRPD3, RPL23, ANP32E, USP14, ADAMTS9, KRT19, RALBP1, PARP1, EBNA1BP2, RPS25, PLIN2, NFE2L2, RPL8, CENPF, SRP9, KRTCAP2, RHEB, PLP2, RPLP2, N4BP2L2, CYC1, RPL37A, IL4I1, TPT1, RAN, HLTF, GMNN, ASH1L, UBE2S, PCBD1, MRPL3, NDUFA13, YWHAE, CD47, RAB34, MT2A, SERBP1, MT-ND4, GDF11, PODXL, RPL22L1, JPT1, CST3, TST, DHFR, TSPO, PAFAH1B3, SON, IL13RA2, SFPQ, CBX5, BTG2, GADD45A, FRMD4B, MGMT, TNFAIP2, CADM1, ZNF292, PAEP, COL8A1, LRIG1, COL4A1, DDX39A, OSTC, VKORC1, PSMD2, EPRS1, DCN, H1-3, PLCB1, PCNX4, RABAC1, HLA-A, BASP1, METRN, C19orf53, SERPINB2, DNAJC21, RPS26, MON2, TPM3, EBP, NUCLEOLIN, HNRNPH3, ANXA4, DEPDC1, KPNA2, PDZK1IP1, CYSTM1, RESF1, MMP3, HOXB7, FERMT2, VDAC3, KDM6B, FUCA1, TM7SF2, HNRNPR, GLRX, COX8A, ARHGAP29, COL6A1, NUDCD2, ZFAND5, MAP3K8, UBL5, TMEM158, MUC16, NME4, PFDN2, PCLAF, RRM2, SLC25A51, IL11, TPI1, RDH10, TPBG, EIF3A, KRT8, KDELR2, TFAP2C, TECR, EYA2, HLA-DPA1, AIFM1, TRAPPC6A, CEBPD, ITGB8, PLAU, CEP55, PSMC5, LIMS1, MZT2A, DYNLT3, CAPS, BCAT1, AKT2, SPTBN1, C12orf75, LONRF2, KNSTRN, TNFRSF11B, PSMB6, NUDT1, CENPU, MAD2L1, MMP2, ANKRD36C, PIMREG, CD44, SF3B2, SRSF11, DDX3X, SRSF7, MRPS6, CKB, PRRC2C, SKA2, NFAT5, ARL4C, CD99, XPO1, MZT1, CDK13, RPL14, RNF213, ATP5MK, TTC19, PPDPF, MUC12, EGLN3, GOLGA8B, PCBP2, MECOM, SCP2, STMN1, PRDX2, RBBP8, RTN3, LONP2, ATP11A, CP, PHLDA2, USP1, ADAMTS1, TTC3, PDIA3, CDCA3, RAB11FIP1, HSPD1, CAV1, UBB, NOP10, GJA1, RPL3, SNRPF, HGF, TTC31, IKBIP, FAM120A, H1-10, LRPAP1, CHI3L1, RPL35, MKLN1, COL3A1, IGBP1, POLR2E, TMEM101, FXYD5, CNDP2, SLC25A3, MMP1, RDX, RBM17, ORC6, CD63, RPS21, HLA-DPB1, FLOT1, NUCKS1, ATP6V1F, SAA2, VMP1, KRT71, ZNF326, PKIG, CMTM7, ATP5F1B, F3, DSTN, DUT, CDC20, CKS2, MIF, GSTO1, SLC39A8, CCDC34, GTF2B, BMP2, PPP1CA, RPL18A, CALM1, GALNT7, EDF1, HSPA1B, ELK3, PLCG2, MT1E, RPS19, RPL31, LUM, B2M, DDB1, CCDC146, GINS2, CACYBP, ETFB, MT-ND2, NDUFV1, LSM5, SLPI, C1orf56, H2AZ1, COX7A2, CBX1, MAL2, CCNI, RETREG1, MPST, SUZ12, CEMIP, COPE, HUWE1, APEX1, EXOSC8, WFDC2, RAB32, ACTB, SPECC1, ZNHIT1, NCAPD2, SRP19, HSPB1, CALD1, YWHAB, TFPI2, EGR1, CCN2, BGN, DSP, ANXA11, COX6B1, LSM3, RPL5, DKK1, CALB1, LMAN2, CAVIN3, TSPAN14, NAP1L1, GOLM1, SAP18, LRP1, U2SURP, GSTP1, DEFB1, KIF11, C1QBP, GPRC5A, SFN, STX18, PIM3, DBI, HAT1, TPR, PDK4, PPP1R14B, RILPL2, ITGB1, PRPF40A, CBR1, RUVBL1, NT5E, CDK5RAP2, RPL30, MDH2, PSMB3, YWHAZ, STC1, MRPL11, RALY, KRT17, RIMKLB, CRYL1, IK, GNG5, SPINT2, RBPJ, RRM1, AGR3, S100A11, TUBB4B, SERP1, ID2, KIF5B, TRIM56, TAGLN2, DDX17, PLGRKT, CENPK, SLTM, SPP1, MYL12B, SELENOP, ECE1, MORC4, SAT1, CD74, TMC5, BUB1, CCL20, SBSPON, YWHAH, VEGFA, RBP1, CITED4, HLA-DMA, H2AZ2, WDR33, MED31, TXNRD1, MX1, EIF3I, RAD51AP1, ATP5F1E, AKAP19, SYNJ2, POMP, SLC25A6, HBP1, DIPK1B, CMTM6, RCN2, HMGCR, POLR2H, CKAP2, DEPDC1B, CERT1, CANX, KHDRBS1, DTYMK, MT1X, SNRPD2, ATRX, NCAPG, PAPSS1, LIMA1, PRR15, SRSF4, IARS2, ZSWIM6, DHRS7, MUC4, PRMT1, TROAP, CCNA2, NHP2, COL1A2, LRRC41, ARFGAP3, GTSE1, AGO2, MMP24OS, PHPT1, DDIT3, COL5A2, IL1R1, SH3BGRL3, ARID5B, MUC5B, ST13, TOMM7, ARPC2, BIRC3, POLD2, RPL9, PHLDA1, HSPA1A, ATP2B1, BRD2, ACER3, CCDC71L, CENPH, PDLIM2, FKBP2, DIAPH3, TMOD3, NUDT15, IQGAP2, NPIPB5, PHF19, ANP32B, BDKRB1, HSP90AB1, PARP11, KLHL24, CBX3, CYBA, HNRNPK, EPCAM, PRKAR1A, MACC1, CKAP5, WAC, TALDO1, RIN2, HADH, S100A16, FGFBP1, LY6E, FDFT1, PBK, COL6A3, AKR1B1, COMMD4, BCAP29, HOOK2, KRTAP2-3, ZNF428, ZBTB20, RPSA, GYPC, ACSL3, XRN2, SIK2, PIH1D1, HMMR, CCT6A, COQ2, POLR2L, SESTD1, PHB2, KLF6, GOLGA2, PPP1CB, HOXB4, BIRC5, TOB1, RBM39, SNRPE, NR2F2, EDN1, TWIST1, PA2G4, TMSB10, MACF1, HDAC9, SPON2, TCP1, S100A14, RCAN1, TNFRSF10B, PCM1, HNRNPA2B1, DYNLT1, SNRPG, TCEA1, HNRNPA3, INHBA, ZCRB1, HLA-DQB1, RAD21, HMGA1, LAPTM4B, TPM4, CALM2, GDA, CDC123, MARCKSL1, CLEC2B, CIAO2B, PAICS, IGFBP3, DPT, SNU13, TMEM59, GALNT3, SMARCA5, BTF3, EZR, PRDX1, COL6A2, HSBP1, ILF2, TKT, DCBLD2, GLO1, RBBP7, DDX24, DCXR, MBTPS1, HMGB1, PDLIM5, SSRP1, SYNE1, NDC80, RABL6, TMA7, HSP90B1, DNMT1, DNAJB9, AREG, NFKBIZ, PTBP3, ARL6IP1, OLA1, FKBP1A, XRCC6, TIMP3, NQO1, ANXA1, ALDH7A1, SLC34A2, PPA2, PPIA, MICOS10, RCN3, TIMP1, LMO7, ADH5, GIPC1, RACK1, PNRC1, MDH1, NPM1, ATP5MC3, SMG1, SLC38A2, RAD23A, FEN1, SRD5A3, LOXL2, CCNA1, RPL39, KPNB1, HINT1, ID1, AKAP12, LAMC1, RPL7, EREG, PPA1, FANCI, HSP90AA1, RNASE1, IRF1, MSI2, TRPM2, KIF4A, WNT5A, EHF, CXCL1, HINT2, FGF7, CFI, SELENOW, BRD7, CDV3, ARPC3, PTMS, ATP5MC2, ECI1, NBL1, SOX17, PFDN5, CD151, DNAJB1, PLA2G4A, RAMP1, HSPA2, MKI67, SNRPC, KLK11, SOD1, FDPS, RAC1, ANAPC15, CD55, IFI27, SNRPA1, DYNC2I2, BCLAF1, FAM107B, DCDC2, MUC1, WSB1, ENO1, CSTB, RGS2, C11orf96, SST, NME1, PDAP1, COX5A, TLE4, FADS1, TRMT112, TBX3, BPTF, PTMA, CD24, ITM2C, SPC25, CDC42SE1, TOP1, IER5L, RPL24, HILPDA, UACA, CAST, ITGA2, RPS8, SLC25A31, PRRX1, TYMS, ALDH1A3, NUDC, ATP1B1, CLIC1, CYB5B, BUB1B, GOLT1B, PSMD1, PFN1, CKS1B, H4C3, COXFA4L3, HP, CITED2, FBL, SRPRA, KAZN, NDUFS5, LMNA, CLMP, SLC7A2, GUCY1B1, CCNL1, ASRGL1, RPSA2, KIF22, RNF19A, KRT10, C6orf62, PRAME, AKAP13, ECM1, HMGB2, MRPS35, CENPN, PPM1G, SMC4, ABCA1, S100A13, TTK, CSNK1E, NUTF2, SSNA1, CCNB2, RPL28, YBX1, ATP5MG, PCMTD1, LDHB, CFLAR, TPX2, CIP2A, DDX46, SELENOK, TMEM14B, COX7A1, LARS1, KTN1, RPL27, CIB1, IFIT3, TCIM, S100A4, PTGS2, SEC14L1, RPLP1, MFAP4, FGF2, RPL12, HDAC1, SCGB1D2, CPEB4, RARRES2, RIF1, IDO1, DAD1, DRC10, BICD1, ITGA6, HNRNPU, NUCB2, HMGN2, PPP1R3B, CTSK, COX5B, TXNDC12, HNRNPA1, BRI3, HTATSF1, GUK1, RPL37, MMP11, ISG15, PGAM1, KIF20B, LSM2, CHD3, MRPL28, MSLN, CD69, NEDD9, CYP1B1, PLAT, MTDH, CTNNAL1, BCL10, MT-ND1, LRG1, SLC25A5, COX6A1, SCGB2A1, CLEC11A, EMP3, SLCO4A1, JUN, OST4, EEF1A1, LAMA3, ACTL6A, HNRNPD, SERPINB1, MACROH2A1, KRT18, DNAJA1, ANAPC11, TSPAN1, ATP5PD, CTNNB1, TAF15, TMEM87A, C1R, GSPT1, TNFAIP3, CTSC, GDF15, HMGB3, BZW2, CD46, IMPDH2, BDKRB2, NUF2, RPS7, SEC61B, RPS14, CENPE, THRAP3, MSX1, SSR4, CLU, SKAP1, RPLP0, RBMX, HP1BP3, ABL2, EIF3H, RHOC, C3, PNPLA8, PRC1, SRRM2, PRKDC, EVA1B, PPIB, GAPDH, RPS3, CENPX, EPB41L2, SGO2, RPL11, RPL22, BACH1, TGFBI, PSMD8, ATP5F1D, AKAP9, MND1, UBE2C, GPN3, ANXA2, KNL1, HMGN1, SINHCAF, NAE1, RPL39L, ANXA3, HELLS, RPS12, DMKN, KLK10, PLPP2, RPS27L, CD83, AURKAIP1, RALGAPA1, GLRX5, ZDHHC12, SPRY1, SPATA13, ANKRD11, IFI6, UQCC2, CCDC47, RND3, UQCR10, XRCC5, BAG3, SH3YL1, ATF3, PHKB, AHCY, GBP2, PSIP1, CD320, PILRB, SERPINH1, THOC7, KMT2A, SEC61G, QPRT, ADM, CXCL5, MT-ND3, TRIM25, GCNT3, ENSA, TACC3, SOX4, RPS29, IGFBP7, FKBP8, GGH, TUBB, RSF1, UBXN4, ODC1, BRI3BP, IL24, EIF5A, HSPA5, SERPINA1, SLC7A11, DNAJC9, CHGA, PCOLCE, EPAS1, APLP2, CCT2, SMC2, VBP1, AGR2, PNN, TK1, ZBTB38, KYNU, RAB21, PTGR1, FSTL1, ZWINT, GCC2, RANBP1, ATP5PF, COL7A1, PSME1, CLDN10, TWIST2, EEF1B2, PDIA6, SLC6A14, SMS, CFL1, HOOK1, LAMB3, TOP2A, HADHA, CHD1, HSPA4, HDAC2, RHOA, BCL2L12, AURKB, FOS, KIF14, CACHD1, ACTG1, LRRC75A, YWHAQ, IFIT1, SSB

Column: ADVS-10-2301868-s002.xlsx-ALI-EnAo-Unnamed_7
Caption: Supplemental Table 6  Click here for additional data file
Genes (1280): ATF3, HLA-A, TCEAL9, PPA1, FKBP2, BDKRB1, FUS, TALDO1, HMGCR, ARAP2, ZC3H14, RBPJ, SYNJ2, SPECC1, AGPAT2, NDUFC2, TNFAIP3, PSMA4, SERPINA5, CEBPB, RPL37A, SERPINB2, EIF5A, KIF14, MMP1, BRI3BP, LAMB2, HMGN2, HSPA1A, SOD1, SNRPD2, GTF2I, RARRES2, SLC39A8, RHOA, BTF3, PCNA, ATAD2, LDHA, HSPD1, S100A4, WSB1, CFI, N4BP2L2, SF3B2, SCGB1D2, EMP3, HMGB1, COMMD4, CARD16, HSPE1, STMN1, SLC7A11, ANAPC11, GANAB, SLAIN2, FLOT1, CSF3, TWIST2, RABL6, SLC25A24, PRMT1, SMC2, HLA-DMA, TOB1, MRPL3, ADAM10, IL1R1, ATP5PD, SELENOK, GOLGA8B, CLIC1, RAD23A, PLPP2, RPL10A, ATP5F1C, KRT17, ARID1B, ATP5MG, CBX1, KLK10, CAPN9, MKLN1, TGFBI, SNRPC, ATP5MC3, DCN, RPL11, CDC123, RCN2, GSTO1, PRDX1, ZBTB20, PSME2, SPOCK1, ARPC3, CPM, CLDN10, RPL27A, ATP5PO, LDHB, SH3BGRL3, TMEM160, USP1, BIRC3, CACYBP, EIF3H, ABCA1, EXOSC8, PIH1D1, OST4, PCBD1, SLC26A2, CDK1, VDAC2, CCNL1, SLTM, RILPL2, TST, NME3, SAT1, NCAPG, POLD2, EBP, HGF, ZNF428, NEDD9, KPNB1, CKS2, GCHFR, BGN, DEFB1, COL6A2, DIPK1B, PRC1, DPT, EIF4EBP1, GADD45A, XPO1, CD2AP, RND3, DYNLT1, IGFBP6, DSP, SST, MYL12B, PKM, CLMP, SGO1, TPI1, CCT2, HLA-DRA, SH3YL1, UQCR10, ADM, RIF1, PRRC2C, AHCY, SHMT1, CNDP2, ETHE1, MT1E, TNFAIP2, ANLN, GIPC1, MGST2, LMAN2, NDC80, TAF15, H1-2, ZBTB38, PDIA6, PSMB3, RNF181, ANP32E, USP53, HAT1, CDK13, GOLGA2, ANKRD36C, HNRNPA2B1, SERBP1, TTC3, PILRB, GOLT1B, EPRS1, RPL5, CSE1L, FOS, ZWINT, BDP1, SYNE2, IL24, MACC1, CALD1, MAP4, TFF3, RPL41, VEGFA, RTN3, TRIM56, EHF, LAMB3, SKA2, HOXB4, KNSTRN, ARHGAP29, PLIN2, PNN, IGFBP3, TMEM165, WAC, FKBP8, ENSA, POLR2H, EYA2, CCDC71L, MAP3K8, CTNNAL1, ENO1, ZNF326, IGBP1, NCOA7, C1orf56, RPS3, RRM1, GLO1, KIF20B, CDKN3, DYNLL1, NFKBIA, CENPN, PRDX2, ADH5, MGMT, MIF, PTBP3, PLOD1, TESC, SNRPA, RGS2, DDX46, RPS8, RAD21, CRYL1, PAICS, HELLS, NHP2, BUB1B, NDUFA13, NR2F2, MUC12, HP, COL8A1, SLC25A5, DSTN, INHBB, RPA3, NUF2, PTGR1, HSBP1, NAP1L1, SRD5A3, SRRM2, MED31, SRP9, HS6ST1, RPSA, ASPM, SYNE1, HSPA2, AKAP13, RRM2, MALL, CCT5, PTGS2, MON2, GPN3, LAPTM4B, CCN1, RABAC1, OLA1, HES6, DNAJC21, FBL, ARID5B, SAA2, ANP32B, UBB, RAB21, HP1BP3, TPR, RIMKLB, KHDRBS1, CALM1, HSP90AB1, ITGA1, ATP11A, ACER3, NME1, PCMTD1, THBS2, CD99, SLCO4A1, CIAO2B, DRAP1, XRCC5, KAZN, PHKB, CENPX, KRTCAP2, CALB1, ACTB, SPP1, CTNNB1, CD24, GINS2, TWF1, SNX9, APP, UACA, RPS28, VPS29, TUBA1C, MMP3, MT-ND3, U2SURP, KIF5B, DMKN, UBE2C, MUC16, ANKRD28, PSMD8, HBP1, PHGDH, NUPR1, RPS29, YBX1, MET, SAA1, PTMA, RDH10, PRAME, RPL22, SCP2, PPIB, KDM6B, HILPDA, IK, RPS19, SSRP1, HSPA5, HINT1, RPL39, C3, TPM2, DDB1, TMOD3, CITED2, DTYMK, RPL6, SNX5, SEC61B, SOD2, ARL6IP1, PTGES3, S100A6, XRCC6, TMA7, COL5A2, FUCA1, HOXB7, DNMT1, PIM3, YWHAE, PLCG2, DBI, HERC4, BZW2, SLC5A3, GPATCH2L, CD74, RAN, NABP1, CENPW, RPS24, BPTF, FRMD4B, ABL2, ARL5B, RNF213, SEC14L1, PROM1, SERPINE2, TNFRSF11B, CD55, ACTR2, HINT2, SSNA1, COX5A, DHFR, HDGF, PRDM1, SON, SNRPD1, IFI27, SPA17, GPX3, KTN1, ATP1B1, EGR1, PLAT, MTDH, IFI6, ID1, FXYD5, GTSE1, COX6C, CIP2A, EIF3K, CTSC, LIMS1, MACF1, COL3A1, PSMD1, FAM133B, DUT, PDLIM5, AP1M2, VDAC3, KDELR2, CNKSR3, MUC1, SRP19, HTATSF1, DYNC2I2, DNAJB9, CFLAR, CD248, PAPSS1, RCAN1, IKBIP, C1QBP, RAB32, DDX17, AURKAIP1, DDX39A, CCL20, HNRNPA1, COL6A1, LSM4, RANBP1, SET, RALGAPA1, CD69, PHB2, H2AZ2, DCXR, NFAT5, MYL12A, EDF1, PHLDA2, CXCL8, PCM1, ZNF292, AIFM1, RPL8, CHD2, SNRPD3, ASPH, MT-ND1, RBBP7, CHD1, CCNB1, RPL18A, UBL5, STC1, CTSL, ATP5MK, DHRS7, MAL2, ID2, CENPM, BASP1, ARPC2, RPL13, PRDX6, GLRX, PFKFB3, PNRC1, HMMR, TMSB4X, CCN2, BDKRB2, HLA-DRB1, RBP1, ARPC5, HLA-C, MT1X, EIF3A, ZSWIM6, MSLN, NME4, TIMP3, BANF1, SNRPG, ANKRD12, HUWE1, PLCB1, MSI2, NUCLEOLIN, QPRT, RPL23, CCT3, CCT6A, DCDC2, PLA2G4A, CLDN3, SMC1A, SYAP1, RPL30, DNAJA1, TM7SF2, UGT2B7, CDCA3, FTH1, MAD2L1, ANP32A, SRSF11, CDV3, GMNN, LONP2, METRN, PRELID1, SH3BGRL, GTF2B, ALDH2, IDO1, RHEB, RPL35, H2AX, HSPA4, KRT7, PSME1, C19orf53, PTTG1IP, PDZK1IP1, APOE, SNRNP25, H3-3A, MUC4, ANXA2, TK1, AGR3, SCPEP1, S100A9, NUDC, RPL27, EBNA1BP2, GDA, ACTG1, SFPQ, ATP6V1F, SLC7A2, CD63, CDC42, NDUFV1, PLAU, RALBP1, CD44, SKAP1, DNAJC9, SAP18, EPCAM, LRPPRC, LUM, HOOK2, TXNDC12, HMGB3, MCM7, PSIP1, CHGA, PPP1CB, RPL9, PGAM1, EVA1B, MORC4, KLHL24, BCL10, DSEL, GALNT3, LSM2, CYSTM1, TACSTD2, ECE1, ANAPC4, POLR2L, SNRPE, EIF3I, POLR2E, CKAP5, TMEM59, UBE2S, DRC10, TYMS, TXNRD1, MMP2, HMGB2, B2M, GALNT7, SSR4, LGALS1, CD83, TPM3, RBM17, ATP2B1, TMSB10, TMEM87A, PODXL, ESCO2, TMPO, HDAC1, MMP14, KIF22, RBMX, RPS14, RPL14, CALM2, PIMREG, SPATA13, SUZ12, YWHAZ, APEX1, S100A13, SOX17, CXCL5, KIF4A, TUBB4B, CPEB4, TAX1BP1, CCT8, RPLP0, CKAP2, IER5L, TMEM181, RPL37, ATP5PF, KRT19, PSMA3, PRPF40A, HLA-DPA1, SINHCAF, MRPL51, GOLM1, ZFAND5, CCDC146, TWIST1, TSPAN14, CD47, SPSB1, TMEM106C, CBX5, SMG1, MRPL28, SRPRA, TOP2A, DKK1, CSNK1E, AKAP9, F3, KMT2C, CYB5B, SNU13, ISLR, ECT2, PA2G4, COX5B, H4C3, MACROH2A1, PCNX4, NUCKS1, IGFBP5, IL13RA2, IARS2, TFAP2C, STX18, TUBB, LRRC41, HOMER2, NPIPB5, POMP, NUSAP1, RETREG1, INHBA, SMC4, NQO1, TPT1, CAST, TCEA1, DEK, MDH2, PSMA7, C1R, PSAP, MX1, COX6A1, SLC25A3, KIF2C, BAG3, COL1A2, HNRNPH1, CTSK, NUDCD2, SCGB2A1, CXCL1, UQCC2, SUPT16H, HDAC9, PRR15, TPD52L1, TRAPPC6A, MMP7, MMP24OS, PTMS, ST13, HDAC2, TNFRSF10B, KPNA2, PFKFB4, ATP5ME, CENPK, RPL39L, SERPINB1, MIS18BP1, RPS2, COL6A3, BCL2L12, DAD1, PRRX1, SPINT2, AHI1, LMO7, SLC3A2, PCLAF, TIMP1, BUB3, BTG2, KNL1, DLGAP5, EEF1A1, GSPT1, YWHAH, FKBP3, RAD51AP1, ITM2B, PIGR, ATP5F1B, CHORDC1, SOX4, ADAMTS9, SEC61G, LARS1, USP14, CITED4, ABI2, MRPL18, NEK2, AURKB, EFHD2, CSTB, TBX3, EREG, PSMC5, SERPINA1, RUVBL1, HNRNPAB, THOC7, KIF23, GPRC5A, SLPI, PPP1R14B, ALDH1A3, NUDT15, CCNA2, SESTD1, LMNA, TXN, KIF11, CST1, PLP2, CD46, MPST, ATRX, KRT18, TMC5, COX8A, EDN1, IMPA2, LRIG1, DEPDC1B, TNIP3, RAC1, CBR1, PPM1G, HNRNPH3, SNRPA1, ELK3, CALU, COQ2, NDUFS5, RDX, ECI1, A1BG, KRT10, WFDC2, FAM107B, SPARC, YWHAB, TSC22D1, CD9, HMGA1, SRSF4, MFAP4, RPL22L1, H2AZ1, RPL7A, FAU, MYL6, AGO2, PDK4, RPS15, BICD1, MRPS35, CDC20, CDC42SE1, PARP1, CLSPN, MRC2, FERMT2, COL18A1, EPB41L2, BRD7, EPAS1, IRF1, TPX2, PPIA, SNRPF, KLK11, RGS10, HSPH1, TOP1, PRR11, MT2A, FKBP10, SLC6A14, ATP5F1D, ECM1, HNRNPF, RSF1, ALDH7A1, LSM3, CP, HNRNPR, ITGA6, COX7A2, ASH1L, BNIP3L, GCNT3, PHLDA1, AKT2, DIAPH3, ALCAM, SLC34A2, NAE1, AKAP12, SELENOM, KRTAP2-3, TRIM25, CENPH, ODC1, FNDC3B, SPON2, PSMB2, MECOM, TPBG, CMTM6, DNAJB1, CEMIP, ANXA1, RCN3, RIN2, CENPE, HSP90B1, PLGRKT, BST2, NUTF2, SBSPON, MYL9, TGM2, PBK, DCBLD2, PLK1, IL11, ARFGAP3, DYNLT3, ACSL3, HSPA1B, GAPDH, HADHA, TSPO, COXFA4L3, NT5E, ARL4C, NASP, SFN, FDFT1, PHPT1, ANAPC15, RPL3, PRKDC, CDK5RAP2, RPS26, ILF2, MZT2A, BMP2, ANKRD11, PDLIM2, GUK1, HLA-B, PRKAR1A, PTTG1, AURKA, C12orf75, ACAT2, CCNI, APLP2, S100A10, MICOS10, LRRC75A, LONRF2, SEC31A, CAPS, CACHD1, CD320, UBA52, FANCI, NEDD8, SRGN, PPP1CA, HADH, SNRPB, VAMP8, GGCT, GYPC, DENND3, CLEC11A, CENPF, PCBP2, SMS, IQGAP2, SERP1, C6orf62, PKIG, PNPLA8, RPL12, MICOS13, FEN1, ITGB3BP, COPE, TTK, MDH1, RPS21, FGFBP1, HACD3, CD151, FGF7, RBM39, LRRFIP1, LAMC1, SPRY1, RNASET2, TRMT112, CDKN1A, BIRC5, RRBP1, PAXX, CERT1, CDK2AP2, CFL1, NUCB2, DUSP23, HNRNPK, CCDC34, RPL24, NUDT1, CBX3, C19orf33, ATP5F1E, DEPDC1, CTSZ, GCC2, BCAP29, PDIA3, RPL7, FGF2, FTL, ACTL6A, MUC5B, CYBA, PFN1, NHERF1, SGO2, CST3, DST, CHD3, RPS25, IL4I1, ADGRF1, CENPU, IL1B, VRK1, MAP4K4, RPL38, VKORC1, HNRNPA3, TAGLN2, MND1, MT-CO1, BRI3, ANXA4, AKR1B1, RPL31, NFE2L2, HSP90AA1, PALLD, MTLN, TCP1, ITGB1, S100A16, CENPA, SLC25A6, AKAP19, ISG15, RAB11FIP1, UQCRH, PAEP, IGF2BP2, RHOC, ATP5IF1, CLEC2B, PRDX5, ADRA2C, RPS12, IFIT1, BRD2, GLRX5, H1-10, DDX3X, TKT, MZT1, TMEM14B, FSTL1, SMC3, KYNU, RPLP1, TIMP2, CAV1, GNG5, KMT2A, PHF19, FDPS, NOP10, CEACAM6, EGLN3, TACC3, TMEM158, MKI67, RPL36AL, RPS7, ITM2C, BACH1, DUSP10, JPT1, KLF6, MSX1, TUBA1B, GDF15, SSB, DDIT3, MBTPS1, ATP5MF, H1-3, RAMP1, GBP2, RPLP2, ASRGL1, SRSF7, SELENOW, MT-ND2, ITGB8, RACGAP1, RESF1, ZC3HAV1, UBXN4, COX6B1, DCTPP1, HSD11B1, NNMT, BUB1, AGR2, TROAP, G0S2, RPS18, EMP2, TPM4, NBL1, RPL29, STXBP6, RPL28, FKBP11, HDLBP, TFPI2, NRDC, PSMD2, NAMPT, THBS1, CCNA1, SIK2, NCAPD2, NFKBIZ, CANX, CIB1, PCOLCE, MLF2, FADS1, EZR, C12orf57, THRAP3, CKB, BCLAF1, BCAT1, VDAC1, MRPS6, COL1A1, OCIAD2, CHI3L1, CHCHD2, VBP1, AREG, ORC6, ZCRB1, HOOK1, CCDC47, TBCB, SPINK5, CXCL2, HNRNPU, TSPAN1, CCDC167, JUN, MARCKSL1, RALY, RPL32, GPX4, PPP1R3B, SPTBN1, PPDPF, MRPL11, CEBPD, KRT8, HNRNPM, PFDN5, IFIT3, XRN2, GNG11, HSPB1, GGH, ADAMTS1, HMGN1, VMP1, HLTF, MDK, IGFBP7, SERPINH1, LDLR, ATP5MC2, CCNB2, ZDHHC12, GOLGA4, COX7A1, SLC38A2, CADM1, DDX24, PAFAH1B3, FKBP1A, ATP5F1A, LRPAP1, PSMB6, CKS1B, NID1, TMEM101, RBBP8, CYP1B1, SLC25A39, TRIP13, PFDN2, C11orf96, PDAP1, YWHAQ, LY6E, PPA2, MRPL41, ERH, PRDX3, LOXL2, TTC19, EIF3F, IMPDH2, PIN1, ZNHIT1, RPS27L, RNF19A, WDR33, COL7A1, ETFB, BTG1, PSMC3, ATOX1, TCIM, SPC25, HLA-DQB1, GJA1, CAVIN3, HNRNPD, LRG1, FAM120A, LSM5, TOMM7, ANXA3, ITIH5, LAMA3, IDH2, LBR, RBM3, RAB34, WNT5A, RASSF8, LMNB1, SELENOP, GDF11, SMARCA5, CYC1, METTL9, COL4A1, MT-ND4, LIMA1, RNASE1, S100A11, GUCY1B1, ACTR3, HLA-DPB1, RACK1, GOLGB1, ITGA2, CMTM7, GSTP1, NPM1, EEF1B2, TECR, UBE2T, PDGFRA, EBAG9, S100A14, TLE4, EFNA1, CLU, RUVBL2, OSTC, KDELR1, CEP55

Column: ADVS-10-2301868-s010.xlsx-Unciliated_epithelium-Unnamed_0
Caption: Supplemental Table 3  Click here for additional data file
Genes (1344): ATP5PO, RPL23A, IL6, DDIT4, MECOM, DNER, FAM229B, DNAH11, BUD31, CLU, FN1, EVA1C, RUVBL1, ANAPC4, ODC1, AGR3, PPP4R1, FAM20C, ANKRD37, CD9, POMP, TXN2, MTHFD2, PPP1CA, EDN1, PARK7, APEX1, MT-ND5, MID1, YIPF3, PDCD6, NDRG1, CDKN2A, IL1A, DDOST, MUC5B, NDUFS5, MBD5, NEU1, ETV6, ZNF451, TRIB2, TUBA1A, CST3, IRAK2, EYA2, NME1, STX12, STXBP6, RTCB, ARL4C, ABCG1, ATF5, EIF3A, KIF9, TNF, STC2, APLP2, ITGB1, PHF3, CLDN10, MT-CO3, RASSF7, PFDN5, FUS, CRABP2, TM9SF3, CALR, CKB, SPSB1, EHD4, BTF3L4, SNU13, RPS17, SAT1, SDCBP, TNFRSF10D, RPLP1, HSPB1, CYB5R2, PIGR, S100A2, MXD4, ACAA1, PRMT1, RPS4X, MYL12A, AURKAIP1, KMT2A, NME3, PTPRF, LDHB, LOX, FGFR2, ZDHHC2, C1QBP, NLRP2, SSBP1, TPRKB, ZNF148, ITM2C, GALNT2, SYTL3, IRF2BP2, IDS, HLA-DMA, ARL4A, CHCHD5, XRN2, FGFR1OP2, NDUFB7, FAT1, SLC6A8, CD47, CCT5, ATP5PF, IL1RN, S100A10, CFAP298, NDUFA11, ID2, UNC5A, VEGFA, SHMT2, RIMKLB, RHOBTB3, EBP, PRDX2, FHL2, DAPP1, DVL1, SRP14, UCP2, ARL14, S100A16, EIF4G3, HLA-DMB, ATP5F1C, GBP3, IGFBP6, MIF, ECHS1, KDM7A, NR1D1, MIMS1, RAP1B, ZNF83, LDLR, SAMD4A, SPATA13, TFF3, EEF1B2, POLR2M, SNRPD2, MRPL51, PIK3R1, ARGLU1, CLDN1, TBC1D9B, CD109, ZC3H12C, GOLGA8A, BNIP5, YEATS2, ABHD11, KIAA0040, WDR45, FGD6, ATP5F1B, TRIM25, SGMS2, WDR1, PODXL, MDH2, TRAPPC1, LRP1, PSMA4, WNT7B, CNKSR3, LMO7, LAMC2, NCOA7, BAIAP2L2, TNFAIP2, PLAT, SLC2A1, FYB2, SEC11A, NR2F2, TRAPPC4, PSAP, COL6A1, PFKFB4, CFH, UQCRFS1, NPDC1, ATP5F1A, SYNJ2, SPECC1, IER5, NFKBIA, TTYH3, H3-3B, ERP29, ALDOA, RAB2A, ABCA1, PRELID1, RPL22L1, CFL1, EGLN3, RPS5, EGR3, CSTB, GPRC5A, LDHA, BIRC3, IER3, MAN2B2, CBX4, EEF1A2, UBXN4, ANXA5, ATP5MC1, ARL4D, IFI6, DNAJB4, IFI16, SUN2, ZFYVE19, DHRS7, HSPG2, ALDH7A1, HLA-B, RBX1, FAM53C, CDC42EP5, FDPS, RAB11FIP1, IER2, TESC, KGD4, PSMA1, ST6GALNAC1, ACTG1, ABRACL, DDX52, UBA52, PHGDH, TET2, GPX3, ERO1A, SEL1L, GADD45B, GTF3C6, RBPJ, SLFN5, CDC25B, TSC22D2, BNIP3, AFMID, ATP5PB, SLC16A3, GLUL, RPL31, BCAT1, MT1X, PRSS8, ARFGEF3, LCN2, GRPEL1, GCLM, SEC61B, ALDOC, IDH1, MRPS21, C19orf53, HNRNPA1, SERF2, VPS28, RPLP0, RNF24, TNIP1, CDCP1, ACKR3, PGAM1, RAN, LGALS1, LPAR2, SPRED1, WFDC2, SH2D4A, MYL6B, RPL13A, CSF3, CFI, SPCS1, ATP6V1F, TPGS1, PGLS, MACROH2A1, PER1, BBC3, TANK, SLC25A29, LIMS1, CCL20, DUSP8, BDH2, EPS8L1, CLSTN1, CRIM1, RPS7, PTP4A1, CHMP4B, MAP1B, NDUFS6, PSMC4, TNNT1, LYN, CDA, CDV3, GRN, KCNK6, EIF4B, ASRGL1, TPP1, RNMT, SFXN1, CFTR, TIMP1, INTS6, FAM174B, ERLN, MAP9, SNRPD3, GLCE, EHD1, FOXA1, RAP2B, COL6A2, NTN4, SPHK1, SLC75A1, WSB1, HPS5, IGFBP7, ASNS, UBALD2, PCCA, TGFA, SEMA4D, ZNF706, AHCY, HSPA8, TPCN1, RND3, SSR2, PLCXD1, FAM13A, TNFSF9, SLC26A2, FRK, HIVEP1, SLC25A6, CHORDC1, STX18, NAA10, RERE, TMEM205, PXDN, SLC19A2, RRAGD, GOLGB1, DCBLD2, GUCY1B1, ERH, PTS, ATP5MJ, CNOT8, ATRX, UGP2, ZC3H12A, RIOK3, TUSC3, ARMCX2, OCIAD1, DNAJC15, KYAT3, CXCL8, ARID4A, MRPL54, RNASET2, EIF1, PLK2, MARCKS, BUB3, SLC25A5, MT-ND4L, APRT, P4HB, MUC16, ITPKC, PLEKHF2, PLPP3, CA9, MAP1LC3A, BTG3, F2RL1, LGALS3, MMADHC, ALKBH7, ARID5B, TM7SF2, IFT57, ARL5B, EXT1, SCEL, GSTP1, LY6E, AGO2, ADRM1, PDLIM5, HMGN2, MGST3, PDK4, CAB39, ALPP, ABHD5, CTSH, RPS27, SNRPD1, GNG11, TMEM132A, PCDH1, ITGA5, TMEM45B, SC5D, NNMT, RXFP1, MT-ND3, YJU2B, RPL7, GIPC1, CAPN9, RAC2, SDF2L1, HLA-DRB1, FIS1, PRRG1, PSMD4, RARRES1, ARRDC4, PAG1, ANXA1, ELOB, SYNGR1, NDUFS3, SEC14L1, VPS37B, MXI1, CD74, HINT1, MACROD2, HLA-DRB5, IFT22, AGTRAP, PDP1, TOB1, ZNF395, SERPINA5, YIF1A, PNRC1, CRYBG3, ARRDC3, USP12, MAP2K3, HLA-A, RPL29, MT-CO2, MRPL13, AIG1, CAPS, RPL3, CAV1, RGS10, ZNF160, PALLD, CLDN4, HK2, LAMB3, NEDD4L, ZFP36, FGFBP1, PLAUR, SLC3A2, NDUFB1, PLCB1, HADH, ITPR3, SLC5A3, ARF3, BNIP3L, TMC5, BCL10, FERMT2, PLPP5, CETN2, CCT2, PDHB, HIF1A, STMN1, MTMR12, DNAJA4, BACH1, LAMA3, MAP3K2, LSM7, IGFBP3, SMARCA2, CRIP2, MT-CYB, TINAGL1, RGS2, GOLGA4, ENO1, ARF4, RBM3, TRIM2, SERPINB1, ARAP2, RESF1, INSIG2, SERPINB9, SSB, ANKZF1, UBC, REXO2, GADD45A, DENND2C, EMP3, AP2S1, C19orf33, C12orf57, NAA38, ACER3, IFI27L1, ZNF217, TIMM8B, TMEM165, YWHAH, ATF3, COXFA4, MRPS33, DENND4C, KISS1R, MICOS13, CMTM7, CDC42, SORL1, JMJD6, LNPK, VCL, LMNA, JTB, SELENOS, SGPP2, ESCO1, ALKAL2, POU5F1, PRP4K, MT-ATP6, ALDH2, RAB4A, DPP4, KDM6B, SLC6A6, ENTPD3, NUFIP2, SOD1, HEBP2, FKBP3, ATP2B4, SLC25A37, FOS, KLHL5, DSG2, PIERCE1, B3GNT7, NAV2, FAIM, TKT, SLC12A2, GNE, LIF, GBP5, MUC5AC, HIVEP2, MMP7, DCTN6, NONO, TAX1BP1, COX5A, CHPF, MKNK2, NIT2, EIF3I, RPS2, HMGN3, ERAP2, PBDC1, TMEM256, CCDC88A, BCAS2, RPS9, STMN3, RBM47, CALU, GBP1, RBP1, CTSB, CX3CL1, MRPL20, PSMA5, TXN, PTGR1, CLIC5, PAPSS1, CLCF1, S100A9, ADGRF1, RAB25, MGST1, CXCL3, PIAS2, APOL1, ARHGAP5, PDLIM1, TUBB6, MRPL28, NBDY, SERPINB8, RORA, HSPB8, TSPAN12, SPSB3, ESF1, MALL, PDZK1IP1, CCDC12, IL1R1, PCBD1, RASGRP3, CYP1B1, IQGAP2, HPS3, BAIAP2, DNALI1, RRM2B, B2M, CMTM6, RGCC, KRT8, ICA1, UNC93A, DAD1, SOX4, HMGCR, CD55, ELF3, MAGED2, DDIT3, H4C3, UBE2D1, PSAT1, EFHD2, PRXL2A, TCIM, KRT23, IL18, DUSP5, ANXA11, RPL12, DDX5, GCSH, NACA, IRF1, RFXANK, AGRN, PAX8, PLD3, ANKLE2, SCAND1, PFKFB3, TSPYL2, PLCG2, EZR, PEG10, MYL6, TGIF1, CDKN2B, SEMA4B, DDX24, GTF2I, SELENOP, PIGP, WEE1, MRPS2, UQCRQ, TOP1, FAM20A, GDF15, RIPK2, RPL6, ARPC5, KRT80, CSF1, PTP4A2, COX7A2L, SPINT2, MTUS1, IMP3, PILRB, PSENEN, KMT2E, ARMCX6, ECI1, G0S2, CA12, BHLHE40, DNAJB1, EID1, NEDD9, GTF2F2, ITGA3, MT-ND1, SHH, AHNAK2, TMCO1, AFF1, MUC4, GGCT, GTF2A2, MYL12B, GRHPR, ARPC3, CTXN1, NDUFB10, CXCL1, PDK1, TMCC3, RCAN1, SEMA3A, NID2, FCGRT, BBLN, E2F7, DDX46, SLPI, TMED3, ADAMTS1, DYNC1LI1, LRRC41, ID4, SUB1, ARL3, DECR1, NUPR1, PLIN2, ARMCX3, KRT17, MT2A, CD81, SLC7A11, SOX6, UFC1, LURAP1L, POLG2, HMBOX1, CHMP2A, AHNAK, CEBPD, TJP1, IFT43, PLOD1, HDAC9, KLF6, CYB5A, GSPT1, LSM4, PLSCR1, PSMB2, GSTZ1, WTAP, PAEP, WARS1, PHPT1, CUTA, SLC16A6, SNX9, IDO1, MKLN1, BLOC1S1, FBXO32, SLC25A3, DPY30, WNT7A, TSG101, CYP24A1, ATP1B1, CFL2, ZC3H6, MAFB, ATP6V1G1, HNRNPC, SYNE2, TMEM160, PLGRKT, TMEM51, SLC7A2, P4HA2, HLA-DPA1, EIF2S2, B3GNT2, PRDM1, MDK, HSPD1, SNRPF, IFITM1, UPK1B, NDUFAB1, CAPZA2, HILPDA, ATP6V0B, RPS27A, TPRA1, PPDPF, CXXC5, HSP90AA1, FBLN1, NCOA4, NFE2L2, MAP2K6, CCN1, BAX, SRI, ATP13A3, NOTCH3, UBE2L3, TM4SF1, AGR2, HSPA1A, IDH3G, LYPD6B, GPI, TRIP6, PNPLA8, S100A4, H3-3A, MAGED1, HSP90B1, MRPL41, ZNF292, CASZ1, RNASE1, MARCKSL1, PLOD2, PCSK1N, KTN1, COA6, LPP, TACC2, UBE2E3, PNPLA4, TES, TGM2, AIFM1, ANKRD33B, PPP1R13L, NAP1L1, TUFM, RBM41, RLF, PORCN, RAB8B, RRAS, TMSB10, PLAGL1, TXNL4A, CXCL2, RUNX1, FOSB, PLAU, ZFHX3, STK40, SF3B5, PAM, TPGS2, CHGA, MTF2, TLE1, RPL7A, PRXL2B, C6orf132, P4HA1, TPD52, PHC3, TST, DYNLT2B, KDELR1, NDUFA5, EGR1, SH3GL1, RNF217, PRDX3, ARHGAP42, PGD, MFHAS1, ITIH5, ITGB6, ALPG, DEPP1, METRN, TIMM13, EIF4A1, TMEM141, TPT1, MYO1B, SPAG1, EPHX1, REC8, C1orf122, SPP1, FOLR1, ZFAND2A, RPL4, CCT3, RPS6, CNDP2, CXCR4, GBE1, CALB1, PFKP, RAB9A, MAP2K2, PUF60, COMT, RPAIN, LAMA4, DUSP4, WWTR1, EPS8, SUMO2, IGFBP2, KLK10, SSR4, ASPH, TSC22D1, ZFAND5, AKAP13, NDUFB3, WDR83OS, TGOLN2, CHMP1B, HSD17B2, BLVRB, SLC39A14, TALDO1, RALGDS, EPRS1, GSTK1, SNRPE, DCTN3, DYNLT3, PTGS2, CA2, ZG16B, PADI1, MAST4, LASP1, HLA-DQB1, PHB2, NINJ1, ENY2, NECTIN2, GCC2, TRAPPC2L, ATP6V0D1, SLC7A1, RPS29, OCLN, TMEM123, JUN, AREG, TMEM258, CSNK2A1, FLOT1, MRPS6, TXNIP, QPRT, QSER1, IFITM3, ECE1, TSPAN6, SESTD1, OGA, STOML2, DDI2, TMEM101, MORN2, FKBP2, SLCO4A1, PPA1, ETFRF1, FSCN1, APP, EIF3K, STC1, NXNL2, CAST, ADH5, PTMA, PABPC1, NDUFS7, ST3GAL6, ZBTB1, SAMD8, ANGPTL4, PSMB6, TRA2B, DAAM1, PSMC5, PSMA3, PSTPIP2, TMEM179B, MTR, MSRB2, ATP5MC3, HMGN1, RPL15, TNFRSF12A, NUCLEOLIN, CPD, N4BP1, FAM133B, EIF3F, HSPA1B, PDCD4, EDF1, CAVIN1, NFKBID, PNKD, MTLN, GCLC, COPRS, FDX1, LIPH, BPNT2, CFLAR, BCAM, RDH10, COA3, PLPP2, CDH3, CD63, ZNF791, CITED4, ATP5MF, GBP2, FAM107B, GUK1, RAB3IP, SLC25A36, EFNA1, PPIB, DNMT1, XRCC5, PMEPA1, PSMB4, LPCAT1, REPIN1, NDUFA10, CST6, JUP, RND1, TNFAIP6, RACK1, IER5L, SCGB1D2, PLEKHG3, MGMT, LRIG1, RNF144B, RER1, SSR3, DBP, RNF19A, EHF, FRMD4B, ILRUN, BEX3, FAM3C, TRIR, TRMT112, SPOPL, LARS1, GAPDH, ZFAND6, SRP19, RAB34, SLC34A2, CSNK2B, ATP5F1D, MCL1, B4GALT1, ALCAM, GABARAPL2, TXNRD1, CLDN3, LSM5, POFUT4, XBP1, LAMC1, CANX, RPL26L1, ILF2, ANXA3, RPL18, MANF, EIF3M, CKS2, BCL2A1, RPL10A, TMEM120B, CFAP36, DPYSL2, SLC2A6, MIS18BP1, DEFB1, ZNF638, PEBP1, COX6A1, SCPEP1, BICD1, MLF2, AP1M2, ANKRD28, ISG20, ADM, POLR2K, RPL19, CWC22, RABAC1, PLAG1, AVPI1, ERBB3, PLA2G4A, TPM1, RBM8A, SORBS2, MGST2, NFKB1, GEM, STK4, FOXP1, CD46, LMAN1, NDUFS8, DDT, CP, FXYD5, OSTC, NAB1, B3GALNT1, NCALD, SKAP1, TACC1, IL4I1, ZNF644, HTRA1, RPL39, POLR1F, AMIGO2, MPZL2, CYB5B, TSHZ2, EIF3G, TICAM1, IFI27, HMGB3, HSPA5, SAA2, COX17, NPM1, ZC3HAV1, TUBA4A, RPL38, CITED2, PIM1, EHD2, TPI1, KYNU, ZNFX1, MBP, CLMB, PRSS22, TNIK, CCL2, CHCHD2, GPR160, ITGA2, RCN2, CRB3, TMEM208, LRRC75A, RSRC2, CDK18, SRD5A3, KLF5, SPATS2L, TFPI2, JUNB, PGK1, ARLN, CD83, COX6C, PURA, EIF4A2, AKR1B1, C2CD4A, ACADVL, SCARB2, TNRC6A, ARHGAP29, TENT5A, AK3, SPINK5, CLK1, NCK1, PSMB1, IVNS1ABP, NUDT5, NBL1, DNAJA1, ABL2, TIMP2, AKAP19, HES1, ZBTB25, MELTF, AQP5, CD69, MAP3K8, TNFAIP3, SLC39A8, AOPEP, SH3PXD2A, NT5E, REL, ENO2, HLA-DRA, SELENOH, GSN, TNIP3, DESI1, PSMB3, CREB5, GRAMD2B, SCGB2A1, FNBP1, DCTN2, PSMB5, TRAF4, BASP1, XDH, LOXL2, SH3BP2, JUND, MSX1, CCHCR1, LSM8, NDUFV2, POLR2G, MRPL47, PLEKHA1, ATP5IF1, HNRNPAB, ZNF91, COPE, IFITM2, NKTR, PRAME, DMAC1, SRSF3, SH3BGRL, DUSP1, PSMD7, HSPH1, HMGA1, GGA2, MPST, MT-CO1, DOCK5, ZNF593, EMC10, PPL, S100A11, COX5B, RANBP1, SLC25A24, KLK11, DPP7, LAMTOR2, WIPI1, CCDC146, SCD, NDUFC2, IL1B, ZNF428, EIF6, UBXN1, QSOX1, DYNLT1, ECH1, RPS14, HLA-E, FZD5, TRIM44, BTBD3, EIF2AK2, CIRBP, NOP10, IL32, ATXN10, RPS19, ATG12, CD40, FAU, AKAP12, NAPRT, VIM, TWF2, MRPL40, COX6B1
